Paper: PMC6717636
Gene lists read by software from the paper's tables and supplementary files (Rummagene). Names were converted to human gene symbols, whatever the organism studied; row order is not kept.

Column: 12929_2019_Article_558.nxml--Histone_Modifier
Caption: found that activated normal human peripheral blood B cells exhibited a significant reduction in H3K9me**2**  Epigenetic controls in B cell malignancy and autoimmune diseasesEZH2KDM4AKDM4CLSD1MMSETKDM6AKDM3AWDR5CREBBPKMT2DDNMT1
Genes (11): CREBBP, DNMT1, EZH2, KDM1A, KDM3A, KDM4A, KDM4C, KDM6A, KMT2D, NSD2, WDR5
